Paper: PMC13336978
Gene lists read by software from the paper's tables and supplementary files (Rummagene). Names were converted to human gene symbols, whatever the organism studied; row order is not kept.

Column: ADVS-9999-e75900-s003.xlsx-S2-Unnamed_2; ADVS-13-e75900-s001.xlsx-S2-Unnamed_2
Genes (87): S100A2, TPI1, LDHA, PLIN3, SH3BGRL3, MSN, SLPI, CAVIN1, HSPB1, CDKN2A, PKP3, LY6D, SPRR1B, TPM2, FLNA, PDZK1IP1, GJB2, S100A8, CTSC, PERP, TUBA1C, SFN, ENO1, S100A11, MIF, ANXA5, KRT6C, S100A9, ALDOA, MT2A, PPIA, SBSN, S100A7, LGALS7B, KRT6B, FABP5, ANXA2, CSTA, ACTB, CAPN2, SOD2, CALD1, S100A10, SERPINB3, ANXA1, KRT16, FSCN1, CENPW, LGALS1, EEF1G, MTDH, S100A14, PI3, IFITM3, CTSB, RBP1, CD44, YBX1, COXFA4L2, SERPINB4, PRDX1, S100A16, KRT17, PALLD, GSTP1, IFITM2, DSP, TXN, SPP1, B4GALT1, IFI27, RPL18A, PKM, RHCG, KRT5, MT1X, GAPDH, NME2, VIM, SERPINB1, PKP1, TMSB10, CFL1, TAGLN2, KRT14, KRT6A, PITX1
